Gene lists read by software from the paper's tables and supplementary files (Rummagene). Names were converted to human gene symbols, whatever the organism studied; row order is not kept.

Genes (70): TULP3, DNMT1, E2F1, RB1, SHMT2, GJB1, LATS1, H2AX, H2BC21, GCKR, NKX3-2, NME1, MAPT, RUNX2, FNDC5, SPRTN, CRTC2, PCNA, SKP2, GNPAT, FOXP3, FOLH1, NOTCH3, EGFR, BUB1B, ELF5, SRSF5, NOTCH1, COMMD1, PRMT1, ERG, SMAD7, RUNX3, PARP1, FBXL19, AFP, TSC2, MCL1, PHGDH, USP39, HMGA2, FAAP20, ECHS1, ARHGAP24, MSH2, TET2, GLI2, HSPA5, SP1, RASSF5, PCK1, MFN1, PLK2, TRIB3, SNAI1, MDM2, FASN, TRIM21, MARCHF8, FOXO3, TRIM50, GATA1, KDM3A, HSF1, ACLY, CDT1, TADA3, CDC25A, DROSHA, WRN
Column: mmc6.xlsx-Table_1-Table_S5
Caption: ubiquitination is a critical regulatory mechanism controlling numerous vital cellular processes including chromatin-dependent processes (**Table S5**)  Table S5. Crosstalk between Acetylation and Ubiquitination: Review of known substrates cross-regulated by Ubiquitination and AcetylationThe table contains the substrate name, the modification site(s), the effector enzymes, and the functional/biological outcome

Genes (18): DUSP14, SMAD7, KLF5, DNMT1, PPP1R12A, GLI1, E2F1, CTNNB1, UHRF1, GPS2, KLF4, FOXO1, RIOK1, RBM15, AKT1, RNF187, SOX2, H2BC21
Column: mmc7.xlsx-Table_1-Table_S6
Caption: examples describe intricate crosstalk between methylation and ubiquitination that result in diverse functional outcomes (**Table S6**)  Table S6. Crosstalk between Lysine/Arginine Methylation and Ubiquitination: Review of known substrates cross-regulated by Ubiquitination and Lysine or Arginine MethylationThe table contains the substrate name, the modification site(s), the effector enzymes, and the functional/biological outcome

Genes (9): SETDB1, KMT5A, PRMT6, PRMT5, SETD7, EHMT2, PRMT1, EZH2, NDP
Column: mmc7.xlsx-Table_1-Unnamed_3

Genes (13): SOCS1, KEAP1, SMURF1, MDM2, WWP2, FBXW7, APC, RNF4, ITCH, TRIM25, NEDD4L, SMURF2, NDP
Column: mmc11.xlsx-Table_1-Unnamed_4
Caption: These enzymes exert important functions in protein quality control and coordination of cellular processes (**Table S10**)  Table S10. Crosstalk between Prolyl-Isomerization and Ubiquitination: Review of known substrates cross-regulated by Ubiquitination and Prolyl-IsomerizationThe table contains the substrate name, the modification site(s), the effector enzymes, and the functional/biological outcome

Genes (138): SPAAR, TRAF3IP2, SHOC2, JAK2, EZH2, CYP3A4, TRPC4AP, MAD2L2, EGFR, FOXP3, NOTCH1, CREB3L3, TRAF3, EPHB4, PLK1, MXI1, MLST8, FOXM1, NR4A1, CD274, CDC25C, IFITM3, CABIN1, ATF4, CRLS1, CHEK1, WEE1, TBK1, TRAF6, SPOP, COP1, H2AX, FANCI, FNIP1, SMO, SNAI1, IL33R, CDC25A, DTL, AKT1, CBX4, SREBF1, TPD52, BCL3, NLRP3, SMAD4, PCNA, PDE4D, ME1, PLK4, MDM2, MLKL, SPI1, SOX2, DEPTOR, MYC, NRF1, ZNF281, FOXC1, AIRE, BLNK, RUNX2, DDIT3, IDH2, POU5F1, BLM, ARID1A, GATA2, CLCN2, CLOCK, CDKN1B, NFE2L3, RECQL4, BMAL1, CENPA, NKX3-1, FBXO5, PKM, KLF4, KLF5, TWIST1, WIPI2, SLC12A3, SP1, NQO1, MDM4, PHLPP1, GFI1, NR5A1, YAP1, GLI2, PER2, RNF157, AHSA1, GLI1, SIRT6, TIRAP, GLI3, LCP2, MYRF, CSF1R, UHRF1, FOXO1, SMAD2, SUV39H1, NR1I2, ZNF322, AQP2, UVRAG, CAV1, STAT2, KLF10, KDM4B, ELF4, RAC1, SDCBP, EYA1, RHOA, CHEK2, HSF1, NANOG, NEK10, MAF1, RICTOR, RPA2, CHD1, DVL1, CRTC2, CCNDBP1, LATS1, KLF2, TIPE2, ZNF746, KLF7, IRF1, PCK1, PTPN22, MCL1
Column: mmc5.xlsx-Table_1-Table_S4
Caption: processes. The link between phosphorylation and ubiquitination has been studied in diverse cellular processes (**Table S4**)  Table S4. Crosstalk between Phosphorylation and Ubiquitination: Review of known substrates cross-regulated by Ubiquitination and PhosphorylationThe table contains the substrate name, the modification site(s), the effector enzymes, and the functional/biological outcome

Genes (24): BLZF1, BRD7, AMOTL2, SOX9, CASC3, SIAH1, NOTCH2, AXIN2, TOP1, TNKS, NKD2, CPAP, XRCC6, XRCC1, RNF126, DDB2, KRAS, IKBKG, AXIN1, SARDH, PTEN, PARP1, PTPN11, SUPT16H
Column: mmc9.xlsx-Table_1-Table_S8
Caption: with forkhead-associated and RING domains, CHFR,114,115,116,117 suggesting an extensive interplay between PARylation and ubiquitination (**Table S8**)  Table S8. Crosstalk between PARylation and Ubiquitination: Review of known substrates cross-regulated by Ubiquitination and PARylationThe table contains the substrate name, the modification site(s), the effector enzymes, and the functional/biological outcome

Genes (7): RAD18, NDP, RNF168, SMURF1, ITCH, HUWE1, MDM2
Column: mmc3.xlsx-Table_1-Unnamed_3
Caption: expected that a certain degree of crosstalk would occur between these modifications (Tables S1, **S2**)  Table S2. Crosstalk between NEDDylation and Ubiquitination: Review of known substrates cross-regulated by Ubiquitination and NEDDylationThe table contains the substrate name, the modification site(s), the effector enzymes, and the functional/biological outcome

Paper: PMC10165199
